Source: Rummagene, which extracts columns of genes from supplementary tables. Genes are given as human symbols even where the study used another organism, and not in the table's order.

Genes (25): AURKA KIF5B SREBF2 CAPN1 AGER CXCL12 CLCF1 EP300 TLR3 FGFR1 HSPA5 CASP1 RELA AEN ULK1 ATG5 COX5A SOD1 GNAI1 ATG7 PLD1 LIF TNF IGF1 STAT3
Column: auto-10-1316-s03.xls-5_CompiledData-siRNA_-_Text_-

Genes (5): TNF TLR3 GNAI1 HSPA5 AGER
Column: auto-10-1316-s03.xls-5_CompiledData-siRNA_-_Text

Genes (230): CHAF1B HIVEP2 THBS4 TMPRSS5 USP19 GNRH2 PAFAH1B2 NUDT1 KRT81 RPS6KL1 KREMEN2 MATN3 ADRA1A GLB1L2 PHB1 CYP27A1 ITGAV BLOC1S6 UBA6 SCAMP4 WFDC2 PFDN2 BCAN PSD COPE HMGCL CNKSR2 S100A9 SAV1 HS3ST4 CSNK1G2 SOX14 TUBGCP6 CDK8 FOXO4 TMOD2 MRPL58 PTPRU HACD2 CSNK2A2 NR0B2 GHRH UNC13B USP24 C1orf198 SHPK GNG5 PLVAP CPNE6 NRBP2 HERC4 PXK PDCD5 SETDB1 GAB1 NSA2 F12 MAST2 PRRG3 CDCA8 TSPAN4 CECR2 NPTX1 CAMK2D CAMKV SCYL1 HRC SLC25A19 CDH18 HLA-DRB1 PIGY NAGK BAIAP2 UBE2D1 TAB1 RFX1 ATG16L2 EPHA6 KIF4B ACKR5 XPO1 PHB2 USP27X PCGF1 CEND1 TTC33 SP140 MMP17 RIOK1 SOCS2 RBBP8 GABBR2 WAC SORCS2 CDKL3 CRISPLD1 CHST8 BLK PRAF2 CDKN2D MYO1H SMARCD1 SHISA5 PRDX3 GRK6 PLXNA4 PGAP2 PAQR6 GJA4 MMACHC PLXNA2 MMP10 STK32C NAA25 PRKCZ CSTB POLR3G TOMM20 PTMA WNK2 PAK6 FFAR1 MAN2A2 DBX1 SUPT5H WASHC5 TNFRSF17 PCNX1 GTF2IRD2 ZFY STATH ASCC3 ARSL SCOC BEGAIN MRPS7 DAPK2 CSNK1A1 MYL3 FABP4 RMC1 SEL1L PFKL CDH19 NFIL3 CRABP2 CAMK1D CEACAM8 SACS ADGRB1 GJB4 GNG11 SEMA4B ZNF35 CHID1 ZMAT5 FABP1 MUC3A PRKAG3 CHRND HSFY2 MAPKAPK2 APLP2 LARP1 NEK4 NNMT EVL ROCK1 SIX2 ABCB7 H3C14 PABIR1 TRIM69 PPFIA4 P2RX1 TECTB GHSR ADGRB3 SFSWAP TRPA1 TGFBI TNFRSF14 IWS1 FANCC BUB1 SF3A2 IRAK3 THBS2 PTGER2 PLPBP COL14A1 SIDT1 DND1 RPRD1A WASF1 MECOM PTPRH SDHB UST URB2 KRT18 STK40 TACR2 PA2G4 CDK5RAP3 OGDH RPS6KA4 PACSIN1 GTPBP4 MCCC1 IGSF9 ASB15 CPAP CHST7 GPX2 DDX24 TRNT1 RAB28 MSI2 RAB22A BDNF MMP24 TASP1 SPECC1L NCR3 PKLR ZNF28 SLC27A1 TRAPPC1 DYSF
Column: auto-10-1316-s03.xls-5_CompiledData-siRNA_-_not_Text

Genes (91): FGD4 FBXL20 KLRG1 MCTP2 KIF25 RASGRF2 KCNG4 DSTN EPHB3 AKAP5 ACVR1 SREBF2 HSFX1 TLK2 HSD11B2 NFKB1 SNX9 TLK1 LRRN4 SELENOI CDX2 CTBS MAP2K6 PLBD1 TCL1B FAM135A ATG7 SNX20 GNG3 WDR6 CNOT1 DNAJC22 PIEZO2 NUP160 KIF5C MFAP5 ZSWIM6 THY1 RPL22 HOXA9 STAT2 RBM12 TRAM2 SEPTIN12 KCTD5 ADHFE1 RELA RING1 C8orf33 HUNK SGK1 ZNF397 TGIF2LX HRG PLD1 DMPK EOLA1 AEN KLK12 ASPHD2 PI4K2B MYBPC3 CCDC27 MEGF10 PRPF40B SLC35C1 FZD2 MEA1 PREX1 ARPP21 ATG5 LMTK1 AMBP SCGB1D2 TSPO2 TESK1 SLC26A1 CDK4 ABCC4 VPS16 TOM1L1 RASIP1 EPB41L3 HOXB3 TRIM51 SUCNR1 KIF5B PLEKHG4 ULK1 FBXL14 PAGE4
Column: auto-10-1316-s03.xls-5_CompiledData-Union_of_siRNA1_2_3_4

Genes (7): ATG7 ULK1 ATG5 AEN SREBF2 KIF5B RELA
Column: auto-10-1316-s03.xls-5_CompiledData-siRNA_Text

Genes (85): KIF25 ARPP21 RBM12 THY1 TSPO2 SEPTIN12 STAT2 PLBD1 ADHFE1 EOLA1 HOXA9 SNX20 NUP160 CCDC27 FBXL14 LRRN4 CNOT1 GNG3 NFKB1 DMPK KIF5C SGK1 MFAP5 LMTK1 SELENOI TRIM51 DSTN PI4K2B KLRG1 KLK12 FGD4 SCGB1D2 PLEKHG4 VPS16 TCL1B KCTD5 WDR6 DNAJC22 FZD2 RASIP1 MEGF10 KNG1 AKAP5 TRAM2 RING1 MEA1 KCNG4 HOXB3 ZNF397 MAP2K6 FAM135A SLC26A1 ZSWIM6 MCTP2 RPL22 EPB41L3 FBXL20 SNX9 SUCNR1 HSFX1 ABCC4 C8orf33 TLK2 ACVR1 PAGE4 TOM1L1 PRPF40B EPHB3 CTBS CDK4 CDX2 HUNK CRLF3 TESK1 HRG MYBPC3 TGIF2LX RASGRF2 AMBP PREX1 PIEZO2 HSD11B2 SLC35C1 ASPHD2 TLK1
Column: auto-10-1316-s03.xls-5_CompiledData-siRNA_not_Text

Genes (340): PAQR6 SOCS2 MCTP2 CHAF1B TOMM20 NFKB1 CXCL12 TRNT1 POLR3G DNAJC22 KRT81 PHB1 C8orf33 MYBPC3 FGFR1 CDK8 CTBS URB2 CNKSR2 MMP24 SOD1 COL14A1 GNG5 MAN2A2 PLVAP HSFX1 MUC3A HMGCL KIF5C TSPO2 AEN SAV1 TMOD2 TOM1L1 TACR2 SIX2 RING1 TNFRSF14 BUB1 STK40 THBS4 HIVEP2 SREBF2 MMP10 PTGER2 XPO1 SUCNR1 KCNG4 EPHB3 PHB2 HRG NNMT RELA TESK1 CAMK2D GPX2 NPTX1 KIF25 TUBGCP6 USP19 STK32C GNAI1 CDK5RAP3 DYSF GHSR SLC27A1 PRPF40B SETDB1 RFX1 SPECC1L GABBR2 ADGRB3 NFIL3 SEMA4B VPS16 IRAK3 GNG11 EPHA6 HRC CAMKV UBE2D1 SNX9 PLXNA2 TMPRSS5 ATG16L2 ACVR1 SLC26A1 PAK6 PLPBP RBM12 BEGAIN PABIR1 EPB41L3 FBXL14 CASP1 ADRA1A FBXL20 HSD11B2 SEL1L PACSIN1 WASHC5 PCGF1 PGAP2 UST RPRD1A SNX20 NCR3 PRRG3 WFDC2 KNG1 CPNE6 IGSF9 GJB4 TCL1B ULK1 DAPK2 RPL22 AGER OGDH EOLA1 ZMAT5 GNG3 CRABP2 RASIP1 CCDC27 TASP1 MAST2 RMC1 MSI2 TLK2 GTPBP4 CRISPLD1 PLD1 DSTN RIOK1 CYP27A1 ASCC3 HOXA9 CSNK1G2 APLP2 STATH PTPRH S100A9 ATG7 MECOM KCTD5 COX5A IGF1 ARSL TTC33 STAT2 LARP1 HUNK P2RX1 ACKR5 TLK1 ATG5 CHRND GHRH MYL3 SCAMP4 PLXNA4 PIEZO2 CHID1 GJA4 RAB28 COPE CDX2 RPS6KL1 CEND1 TGIF2LX TNF CDCA8 SEPTIN12 SOX14 PRKAG3 SP140 KLK12 PLBD1 ARPP21 SDHB ZFY TAB1 MRPL58 SHISA5 FFAR1 CPAP GNRH2 MMACHC LRRN4 PAGE4 KREMEN2 THY1 NSA2 CDH18 FABP4 PAFAH1B2 CHST7 BLOC1S6 TRIM51 KIF4B LIF CAPN1 NUDT1 MATN3 MFAP5 RPS6KA4 F12 MEGF10 FABP1 TRPA1 ROCK1 FGD4 SELENOI TSPAN4 CDK4 GRK6 PSD HACD2 TLR3 PIGY MMP17 GLB1L2 ABCB7 PA2G4 PRKCZ THBS2 ZNF28 WDR6 RASGRF2 ABCC4 TRIM69 USP24 SCYL1 AKAP5 AMBP NEK4 TNFRSF17 IWS1 WNK2 EVL PTMA HSPA5 LMTK1 TRAM2 SACS PLEKHG4 CEACAM8 TGFBI PFDN2 PKLR BDNF USP27X NR0B2 GTF2IRD2 WAC CHST8 SLC25A19 MEA1 HS3ST4 FZD2 TECTB UBA6 BAIAP2 SCGB1D2 SGK1 SHPK HLA-DRB1 NAA25 CAMK1D CRLF3 PI4K2B SIDT1 PPFIA4 AURKA ZSWIM6 PRDX3 SUPT5H CDH19 CDKL3 EP300 BLK PRAF2 SF3A2 MYO1H FOXO4 CSNK2A2 RAB22A TRAPPC1 DMPK HOXB3 ASPHD2 UNC13B MCCC1 KRT18 ASB15 SLC35C1 CSTB SCOC NRBP2 NUP160 PREX1 ZNF397 MAP2K6 ADHFE1 RBBP8 KIF5B CSNK1A1 BCAN PCNX1 H3C14 SMARCD1 CDKN2D WASF1 ITGAV DDX24 C1orf198 FAM135A SFSWAP STAT3 MAPKAPK2 PTPRU GAB1 ADGRB1 HERC4 DBX1 ZNF35 PDCD5 FANCC MRPS7 CLCF1 SORCS2 HSFY2 NAGK DND1 CECR2 PFKL KLRG1 CNOT1 PXK
Column: auto-10-1316-s03.xls-5_CompiledData-siRNA_-_U_siRNA

Genes (706): FKBP1A EGF NSA2 TRPA1 DBX1 FLT1 ULK1 TP53INP1 CAMK4 APP CCL2 GATA4 KLK12 FGFR1 ATG16L2 MAPK3 UNC13B HRG DAPK1 IRAK3 SACS ESR2 FZD2 PRKCD CST3 NQO1 FADD PRKCZ HERC4 RPTOR PARK7 DDX24 RELA MCOLN3 PRKAA1 IKBKG PI4K2B CRABP2 RAB7A TECTB KIF5B SIRT1 JUN FOXO1 KIF4B DRAM1 TRAM2 CDK4 RB1 RMC1 RB1CC1 NBR1 CISD2 SEMA4B ADGRB1 THY1 CSF3 HIVEP2 SUPT5H GRID2 MAST2 IRS1 RUBCN CTBS RICTOR MMP24 URB2 SEL1L C1orf198 USP19 E2F1 CSF1 DDIT3 MMP17 YWHAZ MAPK8 CASP7 BTRC PPARGC1A FNBP1L USP24 FBXL14 PDGFRB GRK6 COL18A1 SPP1 KLRG1 STAT3 SPINK1 IFNG LCN2 MAN2A2 SGK2 PINK1 COPB2 SHPK MTDH CTSD EIF2S1 FFAR1 MUC3A CCDC27 INS RFX1 ABL1 RAF1 KCNG4 HUNK GCG TRPV1 PLVAP RIOK1 WNK2 ATF4 RIPK1 MAP3K7 TIGAR LAMP1 SMAD2 POLR3G PIK3R4 WDR6 HRAS NPTX1 MATN3 HSD11B2 NEK4 TESK1 GPX2 TLR5 GJA4 PSEN1 IL4 KRT81 PLEKHG4 UCP3 CASP8 TOM1L1 BCAN AKAP5 STAT2 ZFYVE1 BAX TRNT1 DEDD BLOC1S6 PIEZO2 SCOC IGFBP3 YWHAQ EIF4EBP1 AGTR1 TFEB TTI1 CHRND CAMKV AKT1 CXCL12 AMBP NLRC4 RAB28 BLK CPNE6 RHEB TM9SF1 EPAS1 RAB9A CDH19 DYSF BCL2L1 MYL3 NUPR1 PTH PIGY MYO1H ATG5 LIF CLDN5 ATG10 ROCK1 APLP2 DLC1 GSTA4 TNFSF10 GLB1L2 BECN1 GTF2IRD2 TLK2 SMAD3 ARIH1 KDR DNAJC22 MECOM RASIP1 CALCOCO2 BIK UVRAG PACRG EP300 IWS1 PRCP SCAMP4 NUDT1 CDK8 DYNLL1 GOPC MRPL58 EIF2AK4 TRAF2 CYB561D2 MTMR3 ACTR2 VPS4A CASP2 RPS6KL1 EIF2A PREX1 NOD1 RAB23 EVA1A AGER FAS IFITM3 BAD EPHA6 DNM2 SMARCD1 NFE2L2 HDAC6 KREMEN2 GHRH ATM ABCB7 PFKL RAC1 GNRH2 CDKN1A CYP2E1 TNFRSF14 TNIP1 NLRX1 FOXO3 SLC27A1 NAMPT CDKN2A AEN ACKR5 KNG1 GAB1 JAK3 MAPK9 PRKCQ VCP TLR9 KIF5C THBS2 MTMR14 IL1B RGS16 CXCL8 SPHK1 CAT PRKDC HSPB1 FAM135A CRLF3 MTOR NPEPPS ULK2 CNKSR2 CEACAM8 SESN2 CASP1 LRRN4 TLR4 GJB4 GH1 PLPBP RTN3 IL2 FABP4 HSF2 IGF1 SMAD4 SLC33A1 TRIM51 MLH1 CDH18 MAP1LC3B CAMK2D PLXNA4 EIF4G2 PRDX3 ATG14 DUSP1 CEND1 HS3ST4 PEA15 S100A8 ATG4D S1PR5 CXCR3 MAP2K6 STK32C CECR2 ZNF397 GABBR2 HRC UST NFIL3 BDNF MAPT BEGAIN RPRD1A TMOD2 KRT18 WASF1 UBE2D1 SF3A2 SIX2 SGK1 VIM BRCA1 PIK3C3 MAP2K4 RUNX1 PTK6 IGSF9 SELENOI TSPO2 EEF2 PLXNA2 PABIR1 BID NGFR CAST ARPP21 CD14 GNAI3 ADHFE1 PLBD1 CASP9 CHAF1B SFSWAP TNF GNAI1 SEPTIN12 BIRC2 ASB15 ERN1 LMNA TRIB3 BAG3 CDKL3 NFKB1 JUNB HDAC2 SDHB SLC25A19 CFLAR MAPKAPK2 PTPRH ATG4C TUFM ATG101 BCL2A1 SIDT1 SORCS2 CASP3 ZNF28 WAC ABCC4 HSFX1 IKBKB ATG12 WIPI2 TMPRSS5 BSG EGR1 VPS16 BAIAP2 P2RX7 RING1 KAT2B COX5A HMGCL PDPK1 GSK3B CCDC88A PXK MAPK14 FYN NR0B2 EIF2AK3 H3C14 SQSTM1 MSH2 CD46 FABP1 SLC35C1 EPB41L3 PRPF40B DSTN IRGM TRAPPC1 MMP10 PTGER2 RBM12 EIF4G1 CRISPLD1 ZNF35 NAGK RAP2B TP53BP2 SUMF1 SPNS1 BRAF CD82 MCCC1 HOXA9 ITGAV TSC2 BBC3 CHST7 KIF25 TSC1 ADIPOQ TUBGCP6 PAFAH1B2 BCL2 SREBF2 GPR37 TP53INP2 MEA1 MFAP5 GNG3 RASGRF2 NGF CSNK2A2 CHST8 THBS4 SOD1 ACVR1 PGLYRP1 CSNK1G2 SLC1A5 PHB2 XPO1 RAB1A EGFR HMGB1 RAB22A OGDH NUP160 GFAP HIF1A NRBP2 SNCA PTEN OPA1 HDAC1 MAPK1 CAPNS1 KIT UBA6 WDFY3 ADRA1A IL10 HLA-DRB1 TAB1 OLR1 BNIP3 STATH UCN ZMAT5 FBXL20 TGFB1 EVL TNFRSF17 PIK3CD AGTR2 AGT RPL22 PLCE1 TRIM69 PLG PRKAG3 TNFRSF10B TMEM192 PRKN HSPA5 SAV1 ASPHD2 LMTK1 SNX20 DIRAS3 SH3GLB1 CAV1 MAP2K7 ZC3H12A PAQR6 HACD2 CAMKK2 NNMT MAP1B PFDN2 CHMP2B PRRG3 CDCA8 TNFRSF1B ALDH2 KRAS CFTR TOMM20 CAMP RBBP8 NOD2 ATG4B CDKN2D TGFBI PA2G4 PNPLA8 WASHC5 SPARC TCL1B GAPDH DND1 TP53 BAK1 PGAP2 TLR7 IL3 EIF2AK2 HSPB8 SERPINB2 FGF2 GPSM1 ELAPOR1 PML PPP1R15A ASCC3 ZFY PRAF2 SGPP1 PHB1 SCARB2 COPE WFDC2 IL6 GRIN1 SUCNR1 SOD2 TGIF2LX TASP1 ETF1 IRS2 C8orf33 PTMA APOL1 PCNX1 ATG16L1 SERPINE1 FANCC MYBPC3 PTPRU STK11 BCL2L11 LRRK2 PLD1 EEF1G TBC1D7 CDK5RAP3 SP140 ATG9A ATG3 MEGF10 SPECC1L GABARAPL1 EPM2A AKT2 WIPI1 MCOLN1 CTSA LRP1 MYC PDCD5 ATG13 EPHB3 TACR2 HOXB3 CHID1 IL13 CLIC4 COL14A1 CCR2 FLT3 VEGFA RPS6KA4 MCL1 SRC PARP1 IL24 TTC33 VMP1 PREB ASAH1 DAPK2 LAMP2 TSPAN4 PPFIA4 AURKA HMOX1 TLR3 MDH2 GNG11 USP27X MRPS7 ICMT PIK3CB MCTP2 EOLA1 FOXO4 FEZ1 PRND XBP1 LEP DMPK RGS19 ARSL S100A9 TP73 F12 PACSIN1 TLR1 TRAF6 ADGRB3 PAGE4 CD40 PPP2R1A RPS6KB1 PRODH SHISA5 SOX14 ERBB2 SLC26A1 DGKE ULK3 PPARG CAPN10 FGD4 CDX2 SETDB1 GNG5 CYP27A1 TLR2 KCTD5 TGM2 ATG9B GLUL MTMR8 BUB1 CLCF1 SNX9 HSFY2 SCYL1 CSTB PAK6 NAA25 BNIP3L CAMK1D PSD BIRC5 NCR3 SOCS2 P2RX1 MSI2 TNFRSF1A PKLR ZSWIM6 CDKN1B GGPS1 CNOT1 CPAP CAPN1 SCGB1D2 EEF2K CSNK1A1 CYP27B1 SKP2 DNM1L CCN2 PTPN2 STK40 ATG7 HTT AMBRA1 GTPBP4 MMACHC NPC1 MYD88 LARP1 GHSR CXCR4 PCGF1 TLK1 RIPK2
Column: auto-10-1316-s03.xls-5_CompiledData-siRNA_-_U_Text_-

Genes (95): PSMA5 G6PD LGALS3 BLVRB RPSA PRDX2 SQSTM1 ANXA4 FBP1 CAPNS1 PEBP1 PSMB4 CSTB COPZ1 MIF LASP1 HSPB1 PSMA3 CACYBP CAP1 CCT2 PKM CPNE3 TXN AARS1 PRDX1 TPD52L2 GPI TUBB ENO1 RACK1 PSMA2 ZNRF2 S100A11 CFL1 GABARAPL2 EEF1G PSMB1 VPS35 PSMB2 HSP90AB1 RHEB DSTN PSMB7 TXNRD1 GGCT PSME2 CHMP6 PRDX6 S100A13 PPP3CA NPEPPS HPRT1 CRABP2 CCT8 STIP1 ATIC UBE2N MDH1 MAP1LC3B PAFAH1B3 PCBP1 TUBB4B GDI2 ANXA5 PPIA PSMB6 HSP90AA1 WARS1 PFN2 ARF1 PSMC6 PSMB3 CCT5 ARCN1 ASS1 EEF2 PSMA6 SRM GSR TPI1 UBA1 YWHAB MEAK7 YWHAZ FASN PSME1 PFN1 PGD SH3BGRL PSMB5 PHGDH RPS21 FKBP4 PSMA7
Column: auto-10-1316-s03.xls-5_CompiledData-Proteome

Genes (789): PRKAG3 CDCA8 DND1 DNAJC22 MFAP5 FOXO4 WARS1 HRAS CHMP6 PSMA7 EIF4G2 BCAN SFSWAP SERPINB2 BAG3 HSP90AB1 SAV1 MMP24 GATA4 HMGCL MYC PIEZO2 WNK2 RPRD1A MEGF10 PSMB5 CYP27B1 ELAPOR1 PPP3CA ATM HDAC2 TMOD2 CCN2 PEBP1 SPP1 USP24 THBS2 ROCK1 HOXB3 MEA1 SLC26A1 HRC PTEN WDFY3 PRKAA1 GABBR2 URB2 MMP10 MIF KIF4B PPARG HSD11B2 MCOLN1 STAT3 NNMT MYL3 FYN FGFR1 AMBRA1 SUCNR1 TUBB RAB22A ZFYVE1 NAA25 FLT1 BAX PTPN2 PRKCD TRAM2 SGK2 PHB1 DRAM1 ATG4D SGPP1 MECOM GLB1L2 TLR4 INS BCL2L11 PREX1 HOXA9 RIOK1 SMARCD1 KIF5C DEDD TLR3 BTRC CSF1 BAK1 CAV1 MRPL58 NFKB1 RELA AURKA MAPKAPK2 KCTD5 BLOC1S6 VIM MAPK8 PHGDH GH1 LIF TGM2 BIRC5 HACD2 NGFR SACS SCYL1 UNC13B S100A11 FADD ANXA4 VPS4A IL1B PIK3CD XBP1 FLT3 YWHAZ CFTR HSFY2 LMTK1 ATG10 PIK3C3 GTF2IRD2 UST DLC1 ATG9A CAMK2D PFDN2 PSD CFLAR WDR6 WAC TNFSF10 HSPA5 BECN1 LRRK2 PI4K2B PCBP1 ARCN1 RAP2B CCDC88A KCNG4 HUNK SCAMP4 USP19 EIF2A TAB1 MAP1LC3B GFAP PTPRH SLC27A1 CD46 DYSF SRC TLK2 MYO1H TGFBI PFN1 KDR TLR9 BSG ZNRF2 CD14 CAPNS1 PRCP STIP1 FAM135A BNIP3 PACSIN1 CTSA MAP2K4 PFKL LMNA GJA4 NPC1 PRKCQ VMP1 MCOLN3 AGTR1 FAS UCN SQSTM1 PARK7 TLR7 ATG7 IL13 PSME1 KIF25 EPAS1 NLRC4 ETF1 NQO1 HIVEP2 BIRC2 MSI2 IGFBP3 PLEKHG4 TPI1 ACVR1 SIRT1 TP53INP1 CAMK4 EIF2AK2 TESK1 ATG16L1 SOCS2 TP53BP2 HRG RPS21 PGAP2 ULK2 PPFIA4 MTOR RICTOR SPNS1 PNPLA8 IL6 LEP CRABP2 BID RMC1 EEF2K PACRG CXCL8 G6PD CHST7 HSF2 PRDX3 HDAC6 RPL22 FOXO1 MAPT PRRG3 POLR3G IRS2 MDH2 PGLYRP1 SPHK1 IL10 ABCC4 RAB1A S1PR5 RIPK2 FBP1 IL2 RGS16 CCT5 CAT EGF RB1CC1 ATG16L2 SKP2 TNIP1 COL18A1 PCGF1 MATN3 TNF GLUL GNAI1 CDH19 DUSP1 PRDX6 TPD52L2 SHPK IGSF9 TMEM192 CISD2 EGR1 BAIAP2 THBS4 ATF4 EIF2S1 KIT PXK CASP1 ABCB7 EIF4G1 SUPT5H PRPF40B PDGFRB CHST8 TNFRSF17 RTN3 TGIF2LX DYNLL1 SOD1 MCL1 FABP1 EPB41L3 CPNE6 FKBP4 CSNK1G2 IFNG STK32C CNKSR2 C8orf33 UBE2D1 CLCF1 SNCA TM9SF1 TSC2 CHAF1B FZD2 PSEN1 IKBKB UBA6 GGPS1 TECTB APP PKM PTH TLR2 IL4 TSPAN4 SCGB1D2 SREBF2 IWS1 PRKDC FBXL20 SLC1A5 PCNX1 PLG ADRA1A TRPV1 TSC1 ICMT F12 GNRH2 PLVAP TXNRD1 VCP LAMP1 TTC33 EEF2 HIF1A ATG12 CYP2E1 COL14A1 RIPK1 PIGY UCP3 RUBCN KREMEN2 PKLR AKT1 CDKN2D BCL2L1 GPR37 RAC1 SHISA5 TOMM20 PREB ADGRB3 SORCS2 PPIA PGD FANCC CSNK2A2 TLK1 GNG11 KRT81 ENO1 RFX1 CCL2 TP73 PAFAH1B2 TUBB4B PPP2R1A GPX2 SMAD3 PTMA S100A9 MTMR14 ALDH2 ATG3 RAF1 WASHC5 GJB4 CASP2 OGDH ZMAT5 GGCT PTK6 BUB1 DNM1L CNOT1 SMAD2 AGER PSMB6 STK11 MAP2K7 TSPO2 SIX2 NSA2 EP300 NFE2L2 DDIT3 RB1 FKBP1A TRAF2 RHEB CDX2 FBXL14 EEF1G SERPINE1 LRRN4 PAFAH1B3 RPS6KA4 SGK1 RING1 CDKN1A ATG4C EOLA1 OLR1 PLXNA2 THY1 SLC33A1 PABIR1 EIF2AK3 ARSL NFIL3 MDH1 FNBP1L HPRT1 MAP2K6 HERC4 ERBB2 KAT2B PRAF2 ASPHD2 PSMA6 TIGAR CPNE3 CDKN1B AEN ATG13 DMPK AGTR2 CDK5RAP3 NOD2 CSF3 LASP1 IRS1 TUBGCP6 GABARAPL1 PPP1R15A BBC3 CDKL3 LCN2 SESN2 ATG5 CDK4 GAB1 STK40 MLH1 CSNK1A1 RAB28 AGT CSTB WFDC2 PLBD1 CXCR4 EIF2AK4 ASS1 IFITM3 SP140 CD82 P2RX1 NRBP2 YWHAB SETDB1 KIF5B TRNT1 LRP1 PSMB7 P2RX7 CXCL12 GSK3B CD40 ACKR5 HS3ST4 SOD2 AMBP PEA15 CASP8 PIK3CB TBC1D7 SCOC SPARC ASB15 HTT WASF1 LARP1 TRIM51 BCL2A1 NOD1 IRAK3 CEACAM8 ATG4B S100A13 PAQR6 TRAPPC1 GRK6 PSMB1 APLP2 EVA1A RAB7A ARIH1 COPB2 BAD CAMKV BDNF AKAP5 SLC35C1 SNX9 CAPN1 JUNB DAPK1 SPINK1 PSMA5 GHRH ASAH1 SNX20 MAP1B ZSWIM6 IL24 KRT18 KNG1 SELENOI SUMF1 TNFRSF14 CAMP PRND MAPK3 CAMK1D SLC25A19 SF3A2 BLK CAP1 PLXNA4 SEL1L EPHA6 GNAI3 MAN2A2 HSPB8 NUPR1 NPTX1 ULK3 TNFRSF1A VEGFA LGALS3 LAMP2 C1orf198 CHMP2B CRLF3 CLIC4 CPAP MAPK1 PSMB4 CECR2 CCT8 TXN COPE CTSD CCDC27 STAT2 CALCOCO2 SPECC1L CCR2 PDPK1 SMAD4 MTMR3 NBR1 MMACHC CCT2 DNM2 GHSR CFL1 TRIM69 GPSM1 GNG3 TCL1B CXCR3 PFN2 SDHB TFEB PRDX2 MCTP2 NUP160 ASCC3 DAPK2 MAP3K7 SEMA4B RPSA GRIN1 XPO1 PML SEPTIN12 HLA-DRB1 CYP27A1 HSP90AA1 S100A8 AARS1 FGD4 CAST GSR IKBKG NGF IGF1 MTDH HMGB1 APOL1 RAB23 GOPC ADIPOQ CASP9 NAGK CHRND PRKN E2F1 GAPDH ESR2 VPS16 GTPBP4 DBX1 GNG5 SIDT1 NPEPPS HSFX1 STATH FABP4 EGFR PRODH UVRAG MSH2 JUN ZFY RBM12 TRIB3 ZNF28 BRAF ZNF397 SOX14 YWHAQ GDI2 TRPA1 TLR5 TP53 WIPI1 RPTOR NR0B2 H3C14 MYD88 ZNF35 DGKE MCCC1 BNIP3L PSMB3 JAK3 FOXO3 RUNX1 IRGM ERN1 CTBS PDCD5 MEAK7 PRDX1 ATG14 FASN NAMPT ADGRB1 TASP1 PLCE1 TUFM IL3 SCARB2 SH3BGRL PINK1 PHB2 NEK4 MMP17 CRISPLD1 COX5A ITGAV EIF4EBP1 UBA1 NUDT1 PA2G4 BLVRB NCR3 GCG PTPRU USP27X PPARGC1A PSMA3 HSPB1 RASGRF2 RAB9A KLK12 ADHFE1 CASP3 RBBP8 WIPI2 BCL2 TACR2 PTGER2 PSME2 PARP1 CHID1 ACTR2 ARPP21 OPA1 MAPK9 CAPN10 TNFRSF10B RPS6KB1 TOM1L1 BEGAIN CASP7 CLDN5 ULK1 MYBPC3 NLRX1 GABARAPL2 AKT2 EPHB3 DIRAS3 MAST2 ATIC RASIP1 FEZ1 PLPBP DSTN TP53INP2 EPM2A UBE2N ANXA5 MTMR8 PAGE4 FGF2 ATG101 RPS6KL1 PLD1 CST3 PSMC6 CDKN2A SH3GLB1 ATG9B BRCA1 ZC3H12A GSTA4 FFAR1 TRAF6 RACK1 CDK8 MAPK14 SRM COPZ1 PSMA2 PAK6 ABL1 KRAS CDH18 TTI1 TLR1 PSMB2 PIK3R4 RGS19 DDX24 HMOX1 HDAC1 BIK GPI CACYBP MUC3A TGFB1 MRPS7 CAMKK2 CEND1 TNFRSF1B TMPRSS5 CYB561D2 EVL ARF1 VPS35 GRID2 PRKCZ KLRG1
Column: auto-10-1316-s03.xls-5_CompiledData-Proteome_U_siRNA_U_Text_1_387_entities

Genes (206): EIF2AK3 ERN2 MAP1LC3B GSK3B SERPINA1 SIRT1 RAB7A GATA4 GPR37 RGS19 SESN2 HIVEP2 RB1 BIRC2 TNF ATG4C XBP1 SDHB EP300 CAT AGT ATG9A SORCS2 FOXO3 NLRP4 ATG3 EEF2K MEGF10 ITGA6 GNRH2 SMYD3 KRT18 PSEN1 MAP2K1 LAMP2 NQO1 HSPA8 PIK3CB GNB1L ITGB4 DAPK1 CTSD FKBP1A THBS2 TRIB3 BAX TP53 HDAC6 CHEK1 DRAM1 CLTC IRGM ATM GABBR2 WDFY3 ROCK2 TACR2 DEPTOR COX5A UVRAG ATG14 FOXO1 BNIP3L PIM2 GTF2IRD2 STIM1 CD4 CATSPER4 ITGB1 PTGER2 GFAP NAF1 IL3 CASP1 PRKAA2 APP VTI1B IKBKG CASP2 GOPC BECN1 BCL2L1 BAG3 SMAD4 AKT2 GPR18 PPFIA4 MYL3 CAPN10 MAPK14 BNIP3 IFNG NBR1 AMBRA1 MAP3K7 GJA4 EIF2B1 NPC1 NLRC4 PIK3C3 CDKN2D GAB1 PCGF1 FADD MAP2K2 ACKR5 MFN2 NFE2L2 TP73 CXCR4 USP19 ARSB ATG10 CAST PINK1 BRCA1 PIK3R4 BCL2 KIF5C TSC2 CXCL12 TICAM1 GABARAPL2 AGTR1 TRAF2 ATG16L1 ATG5 RPTOR AKT1S1 HSPB8 CLN3 FAS PRKN SOD1 PLCE1 RELA ATG7 MAP1LC3A MAPK3 MAPK1 TLR9 EIF2AK2 S100A9 PIK3CA CAPN1 NOD2 SH3GLB1 IGF1 SUPT20H GHRL ULK2 ATG13 AKT1 ATG4D CDKN1A TSC1 CDKN2A RAB1A ROCK1 PIK3CD ATG4A NCR3 ATG9B ERN1 ATG4B APAF1 AGTR2 MTMR3 CHRND FBXL20 EPHB2 EIF2S1 ARSA ATF4 ACTG1 AGER ITGA3 GABARAPL1 HTT CHUK MYC S100A8 PTEN GNAI3 CAPNS1 IKBKB MMP10 PRKCQ IL1B SPHK1 CAMP RAPGEF3 MTOR PPARG IL24 SNCA BBC3 CISD2 NUPR1 BAIAP2 GNAS ZBTB24 MAPK8 ATG12 STUB1 MAPT
Column: auto-10-1316-s05.xls-A_GenesAndSmallMoleculesFromIPA-Table_S3A_Autophagy_genes_identified_by_Ingenuity_Pathway_Analysis

Genes (30): ATG7 ATG12 ATG9B EPG5 VMP1 WDFY3 DRAM1 CISD2 ATG4C ATG2A MAP1LC3B DRAM2 ATG16L2 VMA21 ATG16L1 MAP1LC3A ATG9A ATG14 ATG4D ATG4B ATG2B ATG10 ATG4A EI24 BECN2 ATG3 ATG13 ATG5 AMBRA1 MAP1LC3C
Column: auto-10-1316-s05.xls-B_GenesFromMetaCore-Table_S3B_Autophagy_genes_identified_by_MetaCore

Genes (67): PPARG EGFR FEZ1 ERN1 PINK1 CASP8 ERBB2 PARP1 RICTOR E2F1 ATF4 CAST CASP2 CCL2 DDIT3 BID PRKCD COPB2 NUPR1 CSF3 BCL2L11 AKT1 EGF BCL2 BAX CYP2E1 CASP3 CISD2 DUSP1 CASP7 EIF4G2 IL6 BAK1 DLC1 HSPA5 CSF1 EPAS1 ADIPOQ EIF4G1 CTSD LAMP2 AGTR2 BRCA1 BCL2A1 BTRC CAT CAV1 CDKN1A AKT2 CTSA GNAI3 HSPB8 BCL2L1 ALDH2 RB1 MYC BIRC5 CLIC4 BSG MAPK14 CCDC88A NAMPT EIF4EBP1 TP53 DGKE CXCR3 CXCR4
Column: auto-10-1316-s02.xls-A-Table_S1A_Genes_proteins_and_protein_complexes_that_negatively_regulate_autophagy_hits_by_text_mining_only

Genes (34): MCL1 GSTA4 KDR GRIN1 JUN HSPB1 IL3 CXCL8 HMOX1 LEP INS GH1 IL10 GGPS1 KAT2B IL13 KIT GATA4 ICMT FYN MTMR14 MDH2 LRRK2 MTMR3 JUNB MAPT FGF2 HDAC2 IRS1 FKBP1A FLT1 IL4 HDAC1 MTMR8
Column: auto-10-1316-s02.xls-A-Unnamed_3

Genes (36): TTI1 TMEM192 NPC1 SPP1 SLC1A5 NLRC4 SOD2 TGM2 XBP1 ZFYVE1 PPP2R1A TNIP1 RUNX1 UCN SPINK1 TP53BP2 RAP2B PIK3CD PTK6 RPTOR PNPLA8 SGK2 RHEB RTN3 NGF SRC YWHAZ SKP2 OPA1 SNCA MTOR SGPP1 NQO1 VEGFA PDPK1 NFE2L2
Column: auto-10-1316-s02.xls-A-Unnamed_6

Genes (96): APP AGT HSPB8 ATG4C LAMP1 CAMKK2 PGLYRP1 E2F1 ACTR2 MAPK14 MAPK9 BBC3 PPARG NUPR1 BIK PARK7 BCL2 IL6 NGFR ATG12 GNAI3 PARP1 TP53 NOD2 ATG9B ATG4B ATG13 CALCOCO2 ATG3 NPEPPS BAG3 PIK3CB AGTR1 LMNA MLH1 LRP1 BIRC5 LAMP2 AMBRA1 CTSD NAMPT ATG14 BAD MAP1B ABL1 ATG16L1 CXCR4 HSPA5 CAPNS1 CAPN10 BRAF PIK3R4 CAMK4 BAK1 BCL2L1 MAP2K7 APOL1 PRKCD MYC MCOLN1 NLRX1 ATG4D MCOLN3 PLCE1 ATF4 MAP2K4 ATG9A MSH2 BIRC2 BAX NOD1 RB1 BCL2L11 ERN1 LCN2 ASAH1 AGER P2RX7 CCL2 ARIH1 ATM CAMP ATG10 PRKN BNIP3L PEA15 PINK1 NBR1 MYD88 BNIP3 DDIT3 RICTOR PDGFRB MTDH PACRG OLR1
Column: auto-10-1316-s02.xls-B-Table_S1B_Genes_proteins_and_protein_complexes_that_positively_regulate_autophagy_hits_by_text_mining_only

Genes (73): CD14 EIF2S1 PRKCQ CHMP2B SMAD4 SERPINE1 SMAD3 PTH RAC1 DNM1L RAB9A PTPN2 DAPK1 SH3GLB1 DYNLL1 SLC33A1 CD82 CFTR EGR1 DIRAS3 PML EIF2AK4 ESR2 RGS19 SERPINB2 RAB7A EIF2A SIRT1 SPHK1 SMAD2 PRCP CD46 SPNS1 SCARB2 RAB23 COL18A1 CLDN5 EEF2 RAF1 RAB1A CCN2 EPM2A SESN2 EIF2AK2 RGS16 PPARGC1A S100A8 PRODH CYP27B1 RPS6KB1 CYB561D2 CDKN1B EEF1G RIPK2 EIF2AK3 DRAM1 PREB PRND DEDD PSEN1 PTEN S1PR5 CD40 CCR2 RIPK1 PLG EEF2K CST3 SPARC DNM2 CDKN2A CASP9 ETF1
Column: auto-10-1316-s02.xls-B-Unnamed_3

Genes (70): HDAC6 VPS4A UVRAG IGFBP3 HSF2 EVA1A TP53INP1 TLR5 TRPV1 IFITM3 TLR2 JAK3 SUMF1 TSC2 VMP1 TLR7 TM9SF1 TUFM FLT3 ULK3 TRAF2 GCG GOPC TNFRSF10B TLR3 YWHAQ GNAI1 IKBKG VCP TSC1 ELAPOR1 GRID2 IRS2 GSK3B GABARAPL1 GAPDH FOXO1 HRAS TP53INP2 IFNG FAS VIM GLUL HIF1A HMGB1 HTT TLR9 TP73 TRAF6 WDFY3 GPSM1 TLR1 FADD TRIB3 FOXO3 FNBP1L TLR4 ZC3H12A GPR37 TBC1D7 IL1B IRGM IKBKB TFEB IL24 UCP3 ULK2 KRAS IL2 GFAP
Column: auto-10-1316-s02.xls-B-Unnamed_6

Genes (30): PLD1 BAK1 LAMP2 GNAI1 TLR3 TNF NUPR1 BCL2 DDIT3 RICTOR CTSD PRKCD FBXL20 HSPA5 PARP1 PPARG IL6 MYC NAMPT TP53 PINK1 E2F1 HSPB8 RB1 CCL2 ERN1 BAX AGER CXCR4 GNAI3
Column: auto-10-1316-s02.xls-C-Table_S1C_Genes_and_proteins_that_both_negatively_and_positively_regulate_autophagy

Genes (77): PAK6 PCGF1 PLPBP CDK8 PRDX3 CDKL3 PLXNA2 CEACAM8 PCNX1 ADGRB3 CDCA8 PFKL CDK5RAP3 BUB1 BAIAP2 C1orf198 PHB2 COPE NSA2 ATG16L2 P2RX1 CAMK1D OGDH PPFIA4 CPNE6 PRAF2 PTPRU BCAN BEGAIN CDH18 BDNF COL14A1 ARSL CDH19 NUDT1 PHB1 PIGY ASB15 CDKN2D PLVAP CEND1 PAQR6 CAMKV PRRG3 HACD2 CAMK2D CHST8 BLK ADGRB1 PDCD5 CHID1 PRKAG3 PSD ASCC3 POLR3G CHST7 BLOC1S6 PTGER2 PRKCZ PKLR PFDN2 PAFAH1B2 PGAP2 CPAP CHAF1B PACSIN1 PA2G4 PLXNA4 CHRND CNKSR2 PTPRH ABCB7 CECR2 PTMA APLP2 RMC1 ADRA1A
Column: auto-10-1316-s02.xls-D-Table_S1D_Genes_that_negatively_regulate_autophagy_hits_by_siRNA_screening_only

Genes (77): SHISA5 DAPK2 CRABP2 FOXO4 FFAR1 DDX24 SOCS2 SEMA4B H3C14 RPRD1A DND1 SCOC RAB22A GHSR SOX14 GTPBP4 SLC25A19 GJB4 S100A9 SP140 GHRH STK32C SHPK EVL F12 SFSWAP SACS SEL1L FBXL20 SLC27A1 RPS6KA4 SCYL1 CRISPLD1 RFX1 CSNK1A1 RBBP8 GNG5 SIDT1 SORCS2 SIX2 GRK6 RPS6KL1 DBX1 RIOK1 EPHA6 PABIR1 FABP4 RAB28 CYP27A1 SMARCD1 GPX2 DYSF GABBR2 GNRH2 GNG11 SPECC1L GTF2IRD2 HIVEP2 HERC4 FANCC STATH GLB1L2 STK40 SAV1 ACKR5 GJA4 SCAMP4 GAB1 CSTB SF3A2 FABP1 CSNK1G2 PXK SDHB SETDB1 CSNK2A2 ROCK1
Column: auto-10-1316-s02.xls-D-Unnamed_6

Genes (77): UBA6 MMACHC USP19 NAGK HLA-DRB1 TTC33 KREMEN2 HRC TNFRSF14 TAB1 TRNT1 TUBGCP6 LARP1 NEK4 MMP10 TRIM69 MATN3 THBS4 MMP24 UST THBS2 MUC3A TRPA1 MCCC1 MECOM HS3ST4 WNK2 MAN2A2 HMGCL MAPKAPK2 TGFBI NRBP2 USP24 TSPAN4 UBE2D1 NR0B2 MRPL58 MYL3 HSFY2 TMOD2 SUPT5H KIF4B TNFRSF17 WASHC5 MYO1H ITGAV IGSF9 WAC NAA25 MAST2 WASF1 NFIL3 USP27X KRT81 TECTB TOMM20 NNMT ZMAT5 ZNF35 ZNF28 TASP1 XPO1 ZFY TRAPPC1 URB2 WFDC2 NCR3 MRPS7 IRAK3 UNC13B IWS1 MMP17 KRT18 MSI2 TMPRSS5 TACR2 NPTX1
Column: auto-10-1316-s02.xls-D-Unnamed_12

Genes (29): SELENOI AKAP5 ACVR1 CDK4 FAM135A ASPHD2 FBXL20 C8orf33 DNAJC22 CTBS CCDC27 FZD2 PIEZO2 EPB41L3 FBXL14 EPHB3 ABCC4 EOLA1 CNOT1 FGD4 DSTN ADHFE1 ARPP21 DMPK AMBP GNG3 LMTK1 CDX2 CRLF3
Column: auto-10-1316-s02.xls-E-Table_S1E_Genes_that_positively_regulate_autophagy_hits_by_siRNA_screening_only

Genes (27): NUP160 LRRN4 KLK12 HSD11B2 KCTD5 HOXA9 HSFX1 MFAP5 KIF5C HRG KLRG1 KNG1 MAP2K6 PI4K2B MYBPC3 KCNG4 MEA1 NFKB1 PAGE4 PLBD1 PREX1 MCTP2 HOXB3 PLEKHG4 KIF25 MEGF10 HUNK
Column: auto-10-1316-s02.xls-E-Unnamed_6

Genes (29): SLC26A1 TRAM2 STAT2 TOM1L1 TSPO2 ZSWIM6 SNX9 ZNF397 TGIF2LX THY1 RASIP1 TESK1 SLC35C1 PRPF40B TCL1B SNX20 RBM12 RING1 SCGB1D2 TRIM51 SGK1 SUCNR1 SEPTIN12 WDR6 RPL22 RASGRF2 TLK1 VPS16 TLK2
Column: auto-10-1316-s02.xls-E-Unnamed_12

Genes (12): CASP1 AURKA EP300 LIF FGFR1 CAPN1 STAT3 COX5A CLCF1 CXCL12 SOD1 IGF1
Column: auto-10-1316-s02.xls-F-Table_S1F_Genes_that_negatively_regulate_autophagy_hits_by_text_mining_and_siRNA_screening

Genes (27): GHSR NFKB1 PLBD1 BNIP3 CASP8 PTPRU MTOR STAT3 CSNK1A1 ATG7 CASP1 EP300 IGF1 XPO1 AKT1 MAST2 ATG5 HUNK CHAF1B NRBP2 GAB1 RELA INS MAP2K6 KREMEN2 LRRN4 CDK8
Column: auto-10-1316.nxml--Gene_symbol_entity_name
Caption: entities (proteins and complexes). A truncated subset of the top-ranked hits is provided in **Table 1**  Table 1. Top-ranked autophagy-modulating genes, proteins, and protein complexesMTORAKT1TORC1 complexINSCASP8BECN1 (ATG6)BNIP3NRBP2CDK8XPO1PTPRUGHSRCHAF1BCSNK1A1MAST2GAB1KREMEN2PLBD1LRRN4MAP2K6HUNKNFKB1CASP1EP300IGF1STAT3ATG5ATG7RELAULK1 (ATG1)

Paper: PMC4203555 (part 2 of 2)
